Gene lists read by software from the paper's tables and supplementary files (Rummagene). Names were converted to human gene symbols, whatever the organism studied; row order is not kept.

Genes (8): PABPC1L2B CSTF2T UPF3B PABPC4L PAPOLB PPP2R2D PABPC3 PYM1
Column: ADVS-13-e18346-s002.pdf-0-Unnamed_0; ADVS-13-e18346-s002.pdf-1-Unnamed_0

Genes (97): PPP2R1B WDR33 MAGOH PCF11 SMG6 DDX19A PPP2R2A NCBP1 NCBP2 NXT1 SMG5 CPSF4 ETF1 CPSF7 PPP2R5A NXF2B BCL2L2-PABPN1 UPF1 PAPOLB UPF3B PABPC1 NXF3 CPSF2 PPP1CC RBM8A PABPC4 NUDT21 TARDBP CPSF1 PELO SRRM1 DDX19B PPP2R5C FIP1L1 SSU72 MAGOHB PABPN1L PABPN1 SMG1 CSTF2 PAPOLA PPP2R2C CASC3 FUS PPP2R3C GSPT1 NXF1 PPP2R3A UPF2 PNN NXF2 CSTF2T PAPOLG PABPC3 RNGTT GSPT2 PYM1 CPSF3 ALYREF RNMT PPP2CA PPP2R5D DAZAP1 PABPC5 PPP2R3B NCBP2L SAP18 PPP1CA MSI1 WDR82 EIF4A3 NXT2 GLE1 PABPC4L PPP2CB CPSF4L CPSF6 HBS1L RNPS1 DDX39B MSI2 PPP2R5B PPP2R2B CLP1 PABPC1L PPP2R2D PABPC1L2B PPP2R5E SMG7 CSTF3 CSTF1 UPF3A PPP2R1A PABPC1L2A ACIN1 SYMPK PPP1CB
Column: ADVS-13-e18346-s003.xlsx-Sheet1-Supplementary_Table_S1_List_of_RNA_regulated-associated_genes_involving_in_CRISPR_Cas9_screening

Paper: PMC12866688
